Paper: PMC11789306
Source: Rummagene, which extracts columns of genes from supplementary tables. Genes are given as human symbols even where the study used another organism, and not in the table's order.

Column: 10020_2025_Article_1084.nxml-Table_3-Proteins
Genes (14): BTF3, CD59, CSTB, DBI, ENAM, GLRX, GZMK, LAMTOR5, RASSF2, RO60, SRP9, SRSF10, STMN1, TTR

Column: 10020_2025_1084_MOESM1_ESM.xlsx-Supl_Table_S3-Supplementary_table_S3_Node_degree_of_proteins_in_the_network_obtain_when_comparing_all_DEP_founded_in_T1DM_and_MS
Genes (135): AAK1, ABHD11, ABRACL, ACAD8, ACTR10, ADCY6, AGL, AGTRAP, ANP32B, AP1S1, APOA2, APOC1, APOC3, ARHGAP17, ARHGEF6, ARHGEF7, ATP6V0A1, BET1, BOLA2B, BTF3, C1R, CD247, CD59, CDC42BPB, CDC42SE2, CDK15, CDS2, CDV3, CHTOP, CISD2, CLTCL1, CNP, COX6B1, CSTB, CXCR4, CYTH1, DBI, DCTD, DNPEP, ECI1, ENAM, EPB42, F2RL3, FTO, FUBP3, GLRX, GLYR1, GMIP, GPSM3, GSK3B, GZMK, HBB, HERC4, HLCS, ITPR1, LAMTOR5, LHFPL2, LNPEP, LSM8, LYPLAL1, MAP1S, MAPK1IP1L, MBOAT7, NADK2, NAPG, NCK2, NDUFA11, NDUFS8, NEDD8, ORM1, PACS1, PAXX, PEAR1, PLSCR1, PON1, PPCS, PPP1R2B, PRG2, PRKCQ, PRPF31, PRRC1, PSAP, PTBP3, PTMA, RAD21, RAD50, RASA1, RASAL3, RASSF2, RBM12, RGCC, RNF213, RO60, RPL22, RPL26, RPL35, RPS21, RPS26, RTCA, SCAF8, SCAMP3, SDCBP, SEC11A, SELENBP1, SH3KBP1, SKIC8, SLC25A12, SLC27A3, SLC9A1, SRP9, SRSF10, ST3GAL6, STATH, STMN1, STRN4, STT3B, SUMO2, SUN3, TAF15, TANGO2, TBC1D15, THUMPD1, TMBIM1, TMSB4X, TMX4, TRPV2, TTR, UBE2F, UBLCP1, UBTF, USP15, VPS13A, VPS4A, VWA5A, WIPF1
